Paper: PMC5733817
Gene lists read by software from the paper's tables and supplementary files (Rummagene). Names were converted to human gene symbols, whatever the organism studied; row order is not kept.

Column: mmc1.docx-0-Gene_1
Caption: Table S1Targeted genes screened for severe cases
Genes (23): KANK1, ACTN4, CD2AP, ITGA3, COL4A4, COL4A3, INF2, DGKE, COQ8B, CUBN, COQ2, HNF1B, PTPRO, KANK2, EMP2, ARHGDIA, COL4A5, ARHGAP24, ANLN, ITGB4, COQ6, FAT1, CRB2

Column: mmc1.docx-0-Gene_4
Caption: Table S1Targeted genes screened for severe cases
Genes (22): PAX2, WT1, NPHS2, MYH9, TTC21B, NUP205, PTPRO, XPO5, SCARB2, WDR73, NPHS1, PDSS2, NUP93, KANK4, UMOD, PLCE1, SMARCAL1, LMX1B, NUP107, TRPC6, MYO1E, LAMB2
